Source: Rummagene, which extracts columns of genes from supplementary tables. Genes are given as human symbols even where the study used another organism, and not in the table's order.

Genes (27): ACOT2, ADAMTS7, AGRN, AHNAK2, ATXN1, CCDC175, CDC42BPA, EBPL, FRG1, GAK, KCNJ12, LAMA5, MAP4, NUAK1, OBSCN, POM121C, POTEF, POTEI, POTEJ, PRKCE, PRSS57, RBM20, RCCD1, SMAD9, SREBF1, TTN, ZFP62
Column: mmc2.xlsx-Tabelle1-Unnamed_1

Genes (26): ACOT2, ADAMTS7, AGRN, AHNAK2, ATXN1, CCDC175, CDC42BPA, EBPL, FRG1, GAK, KCNJ12, LAMA5, MAP4, NUAK1, OBSCN, POTEF, POTEI, POTEJ, PRKCE, PRSS57, RBM20, RCCD1, SMAD9, SREBF1, TTN, ZFP62
Column: mmc2.xlsx-Tabelle1-Unnamed_2

Genes (34): ANO5, CAPN3, CAV3, COL6A1, COL6A2, COL6A3, DAG1, DMD, DYSF, EMD, FHL1, FKRP, FKTN, GBE1, ITGA7, LMNA, MYOT, PLEC, POMT1, POMT2, POPDC1, SGCA, SGCB, SGCD, SGCG, SUN1, SUN2, SYNE1, SYNE2, TCAP, TMEM43, TRIM32, TTN, VCP
Column: mmc4.xlsx-Tabelle1-Unnamed_2

Genes (29): ANKRD1, CKAP4, CYBC1, EBPL, FHL2, FHOD1, FRG1, GAK, HOXC10, KCNJ12, KLF13, KLHDC7A, KLHL31, LAMA5, LEMD3, LPCAT3, MAP4, NFATC2IP, PLPP7, PRKCE, PRSS57, RBM20, RCCD1, RYR2, SLC25A5, SLC5A11, SREBF1, TAF1C, WFS1
Column: mmc4.xlsx-Tabelle1-Unnamed_5

Genes (36): ACOT2, ADAM32, ADAMTS14, ADAMTS7, ADSS2, AGRN, AHNAK2, APC2, ARHGEF38, ATP12A, ATXN1, CCDC175, CDC42BPA, CLASP2, DDIT4L, L3MBTL2, LGI3, LRRIQ1, MCM3AP, NINL, NSRP1, NUAK1, OBSCN, PCNT, POM121C, POTEF, POTEI, POTEJ, RAB40A, RHOF, RYR3, SH3TC1, SMAD9, SMARCA2, WDR43, ZFP62
Column: mmc4.xlsx-Tabelle1-Unnamed_8

Genes (38): ANP32B, ATP13A5, CARM1, CCDC9B, CCNL1, CELF1, CNP, CTAGE6, DIDO1, DNAH17, DUSP3, ERMP1, EYA4, GFRA1, HEXD, IQGAP3, KRTAP5-7, LIN54, MED13, MMP28, NFKB1, NOTCH1, PARP9, PIP4K2A, POTEM, RALGAPA2, SAXO6, SCMH1, SLC4A7, SORCS2, SORD, SPPL2C, SUSD3, TAB3, TFDP1, TPD52L3, UBAP2, USP25
Column: mmc4.xlsx-Tabelle1-Unnamed_11

Genes (39): AHNAK, ANAPC5, ANKRD36, ANKRD36C, CCDC142, CCDC157, CEP68, CHAMP1, CTAGE4, DCAF5, ERI2, FICD, FOXM1, GATD1, GOLGA8J, GOLGA8Q, HELB, MIGA1, MRPL22, MYBPH, NOMO1, NPC1L1, NUCLEOLIN, OAZ1, OR4C5, OR52N4, PARP15, PDE7B, PRR5-ARHGAP8, RALGDS, RNF103-CHMP3, RRP1B, TEPSIN, TGM6, UBE2Q2, USP6, UTP14A, ZNF10, ZNG1B
Column: mmc4.xlsx-Tabelle1-Unnamed_14

Genes (36): ADAM28, AMY2A, ANKAR, CPD, DRP2, DST, FAM86B1, FBXL14, FGFR1OP2, GRM1, INTS1, KIF21A, KRT16, LGR6, LRPPRC, MLYCD, MTREX, OR2T7, PDE4DIP, PLA2G6, POTEC, PRAMEF2, SHPK, SHROOM3, SLC18A3, SMTN, SP140L, SPANXD, SYNM, TLE6, TNRC18, TUBB8, USP34, XIRP1, ZNF354A, ZNF425
Column: mmc4.xlsx-Tabelle1-Unnamed_17

Genes (40): AFAP1L2, AHDC1, AKAP6, ANGEL1, CHTF8, CORO1B, DNAJB12, FAM171A1, GAP43, GATD3, GOLGB1, GRWD1, GTF2H2C, KDM3B, KDM4A, LIMD1, MAGEC1, MAGI1, MKNK1, MLST8, MOV10, MTCL3, MYH8, MYO1G, NEIL2, NR1D1, OR52B4, PAAF1, POU4F1, PSD3, RNPEP, SAYSD1, SEPTIN8, SIDT2, TACC2, TECPR1, TFIP11, TPTE, TRAP1, UCK1
Column: mmc4.xlsx-Tabelle1-Unnamed_20

Genes (23): ABTB1, ANK2, CDCA5, DCAF8, FBXO16, GOLGA8S, GPAA1, GPN3, KDM6B, LIME1, MRPL38, MYL5, NUFIP2, OR4C13, PARP4, PCSK4, PIGC, S100A13, SYNE3, TPRA1, UIMC1, YY1AP1, ZNF614
Column: mmc4.xlsx-Tabelle1-Unnamed_23

Genes (5): LMNA, SUN1, SYNE1, SYNE2, TMEM43
Column: mmc5.xlsx-EDMD-linked-Table_S5_Primer_Library_Sequencing_Results; mmc5.xlsx-EDMD-linked-Unnamed_16; mmc5.xlsx-EDMD-linked-Unnamed_58

Genes (22): ANO5, CAPN3, CAV3, COL6A1, COL6A2, COL6A3, DAG1, DMD, DYSF, FKRP, FKTN, GBE1, ITGA7, PLEC, POMT1, SGCA, SGCB, SGCG, TCAP, TRIM32, TTN, VCP
Column: mmc5.xlsx-other_MD-linked-Unnamed_0; mmc5.xlsx-other_MD-linked-Unnamed_16; mmc5.xlsx-other_MD-linked-Unnamed_58

Genes (13): CKAP4, CYBC1, FHOD1, KLHL31, LEMD3, LMO7, LPCAT3, PLPP7, POPDC1, TMEM201, TMEM214, TMEM38A, WFS1
Column: mmc5.xlsx-functional_candidates-Unnamed_0; mmc5.xlsx-functional_candidates-Unnamed_58

Genes (9): CKAP4, CYBC1, FHOD1, KLHL31, LEMD3, LPCAT3, PLPP7, TMEM201, WFS1
Column: mmc5.xlsx-functional_candidates-Unnamed_16

Genes (26): ACOT2, ADAMTS7, AGRN, AHNAK2, ATXN1, CCDC175, CDC42BPA, EBPL, FRG1, KCNJ12, LAMA5, NFATC2IP, NUAK1, OBSCN, POM121C, POTEF, POTEI, POTEJ, PRSS57, RBM20, RYR2, SLC25A5, SLC5A11, SMAD9, SREBF1, TAF1C
Column: mmc5.xlsx-Family_1-Unnamed_0; mmc5.xlsx-Family_1-Unnamed_16; mmc5.xlsx-Family_1-Unnamed_58

Genes (80): ADAM32, ADAMTS14, AHNAK, ANAPC5, ANKRD36, ANKRD36C, APC2, ARHGEF38, ATP12A, ATP13A5, CCDC142, CCDC157, CCDC9B, CCNL1, CEP68, CHAMP1, CLASP2, CNP, CTAGE6, DCAF5, DIDO1, DNAH17, ERI2, ERMP1, FICD, FOXM1, GFRA1, GOLGA8J, HELB, HEXD, IQGAP3, KRTAP5-7, L3MBTL2, LIN54, LRRIQ1, MED13, MIGA1, MMP28, MYBPH, NINL, NOMO1, NOTCH1, NPC1L1, NSRP1, NUCLEOLIN, PARP9, PCNT, POTEM, PRR5-ARHGAP8, RAB40A, RALGAPA2, RALGDS, RHOF, RYR3, SAXO6, SCMH1, SH3TC1, SHROOM3, SMARCA2, SORCS2, SORD, SPANXD, SPPL2C, SUSD3, SYNM, TEPSIN, TFDP1, TGM6, TNRC18, TUBB8, UBAP2, USP25, USP34, USP6, UTP14A, WDR43, XIRP1, ZNF10, ZNF354A, ZNG1B
Column: mmc5.xlsx-Family_2-Unnamed_0; mmc5.xlsx-Family_2-Unnamed_58

Genes (81): ADAM32, ADAMTS14, AHNAK, ANAPC5, ANKRD36, ANKRD36C, APC2, ARHGEF38, ATP12A, ATP13A5, CCDC142, CCDC157, CCDC9B, CCNL1, CEP68, CHAMP1, CLASP2, CNP, CTAGE4, CTAGE6, DCAF5, DIDO1, DNAH17, ERI2, ERMP1, FICD, FOXM1, GFRA1, GOLGA8J, HELB, HEXD, IQGAP3, KRTAP5-7, L3MBTL2, LIN54, LRRIQ1, MED13, MIGA1, MMP28, MYBPH, NINL, NOMO1, NOTCH1, NPC1L1, NSRP1, NUCLEOLIN, PARP9, PCNT, POTEM, PRR5-ARHGAP8, RAB40A, RALGAPA2, RALGDS, RHOF, RYR3, SAXO6, SCMH1, SH3TC1, SHROOM3, SMARCA2, SORCS2, SORD, SPANXD, SPPL2C, SUSD3, SYNM, TEPSIN, TFDP1, TGM6, TNRC18, TUBB8, UBAP2, USP25, USP34, USP6, UTP14A, WDR43, XIRP1, ZNF10, ZNF354A, ZNG1B
Column: mmc5.xlsx-Family_2-Unnamed_16

Genes (8): AMY2A, DST, INTS1, KIF21A, LRPPRC, MLYCD, POTEC, TLE6
Column: mmc5.xlsx-Family_3-Unnamed_0; mmc5.xlsx-Family_3-Unnamed_16; mmc5.xlsx-Family_3-Unnamed_58

Genes (10): ADAM28, DRP2, FAM86B1, GADL1, KRT16, OR2T7, PDE4DIP, PRAMEF2, SMTN, SP140L
Column: mmc5.xlsx-Family_4-Unnamed_0; mmc5.xlsx-Family_4-Unnamed_58

Genes (9): ADAM28, DRP2, FAM86B1, KRT16, OR2T7, PDE4DIP, PRAMEF2, SMTN, SP140L
Column: mmc5.xlsx-Family_4-Unnamed_16

Genes (45): ABTB1, AFAP1L2, AHDC1, AKAP6, ANGEL1, ANK2, CHTF8, FAM171A1, GOLGA8S, GOLGB1, GPAA1, GPN3, GRWD1, KDM3B, KDM4A, KDM6B, LIMD1, LIME1, MAGEC1, MAGI1, MKNK1, MOV10, MRPL38, MYH8, MYO1G, NEIL2, NUFIP2, OR4C13, PARP4, PCSK4, PIGC, POU4F1, PSD3, RNPEP, SIDT2, SYNE3, TACC2, TECPR1, TFIP11, TPTE, TRAP1, UIMC1, UVSSA, YY1AP1, ZNF614
Column: mmc5.xlsx-Family_5-Unnamed_0; mmc5.xlsx-Family_5-Unnamed_58

Genes (44): ABTB1, AFAP1L2, AHDC1, AKAP6, ANGEL1, ANK2, CHTF8, FAM171A1, GOLGA8S, GOLGB1, GPAA1, GPN3, GRWD1, KDM3B, KDM4A, KDM6B, LIMD1, LIME1, MAGEC1, MAGI1, MKNK1, MOV10, MRPL38, MYH8, MYO1G, NEIL2, NUFIP2, OR4C13, PARP4, PCSK4, PIGC, POU4F1, PSD3, RNPEP, SIDT2, SYNE3, TACC2, TECPR1, TFIP11, TPTE, TRAP1, UIMC1, YY1AP1, ZNF614
Column: mmc5.xlsx-Family_5-Unnamed_16

Genes (209): ABTB1, ACOT2, ADAM28, ADAM32, ADAMTS14, ADAMTS7, AFAP1L2, AGRN, AHDC1, AHNAK, AHNAK2, AKAP6, AMY2A, ANAPC5, ANGEL1, ANK2, ANKRD36, ANKRD36C, ANO5, APC2, ARHGEF38, ATP12A, ATP13A5, ATXN1, CAPN3, CAV3, CCDC142, CCDC157, CCDC175, CCDC9B, CCNL1, CDC42BPA, CEP68, CHAMP1, CHTF8, CKAP4, CLASP2, CNP, COL6A1, COL6A2, COL6A3, CTAGE6, CYBC1, DAG1, DCAF5, DIDO1, DMD, DNAH17, DRP2, DST, DYSF, EBPL, ERI2, ERMP1, FAM171A1, FAM86B1, FHOD1, FICD, FKRP, FKTN, FOXM1, FRG1, GADL1, GBE1, GFRA1, GOLGA8J, GOLGA8S, GOLGB1, GPAA1, GPN3, GRWD1, HELB, HEXD, INTS1, IQGAP3, ITGA7, KCNJ12, KDM3B, KDM4A, KDM6B, KIF21A, KLHL31, KRT16, KRTAP5-7, L3MBTL2, LAMA5, LEMD3, LIMD1, LIME1, LIN54, LMNA, LMO7, LPCAT3, LRPPRC, LRRIQ1, MAGEC1, MAGI1, MED13, MIGA1, MKNK1, MLYCD, MMP28, MOV10, MRPL38, MYBPH, MYH8, MYO1G, NEIL2, NFATC2IP, NINL, NOMO1, NOTCH1, NPC1L1, NSRP1, NUAK1, NUCLEOLIN, NUFIP2, OBSCN, OR2T7, OR4C13, PARP4, PARP9, PCNT, PCSK4, PDE4DIP, PIGC, PLEC, PLPP7, POM121C, POMT1, POPDC1, POTEC, POTEF, POTEI, POTEJ, POTEM, POU4F1, PRAMEF2, PRR5-ARHGAP8, PRSS57, PSD3, RAB40A, RALGAPA2, RALGDS, RBM20, RHOF, RNPEP, RYR2, RYR3, SAXO6, SCMH1, SGCA, SGCB, SGCG, SH3TC1, SHROOM3, SIDT2, SLC25A5, SLC5A11, SMAD9, SMARCA2, SMTN, SORCS2, SORD, SP140L, SPANXD, SPPL2C, SREBF1, SUN1, SUSD3, SYNE1, SYNE2, SYNE3, SYNM, TACC2, TAF1C, TCAP, TECPR1, TEPSIN, TFDP1, TFIP11, TGM6, TLE6, TMEM201, TMEM214, TMEM38A, TMEM43, TNRC18, TPTE, TRAP1, TRIM32, TTN, TUBB8, UBAP2, UIMC1, USP25, USP34, USP6, UTP14A, UVSSA, VCP, WDR43, WFS1, XIRP1, YY1AP1, ZNF10, ZNF354A, ZNF614, ZNG1B
Column: mmc5.xlsx-all-Unnamed_0

Genes (204): ABTB1, ACOT2, ADAM28, ADAM32, ADAMTS14, ADAMTS7, AFAP1L2, AGRN, AHDC1, AHNAK, AHNAK2, AKAP6, AMY2A, ANAPC5, ANGEL1, ANK2, ANKRD36, ANKRD36C, ANO5, APC2, ARHGEF38, ATP12A, ATP13A5, ATXN1, CAPN3, CAV3, CCDC142, CCDC157, CCDC175, CCDC9B, CCNL1, CDC42BPA, CEP68, CHAMP1, CHTF8, CKAP4, CLASP2, CNP, COL6A1, COL6A2, COL6A3, CTAGE4, CTAGE6, CYBC1, DAG1, DCAF5, DIDO1, DMD, DNAH17, DRP2, DST, DYSF, EBPL, ERI2, ERMP1, FAM171A1, FAM86B1, FHOD1, FICD, FKRP, FKTN, FOXM1, FRG1, GBE1, GFRA1, GOLGA8J, GOLGA8S, GOLGB1, GPAA1, GPN3, GRWD1, HELB, HEXD, INTS1, IQGAP3, ITGA7, KCNJ12, KDM3B, KDM4A, KDM6B, KIF21A, KLHL31, KRT16, KRTAP5-7, L3MBTL2, LAMA5, LEMD3, LIMD1, LIME1, LIN54, LMNA, LPCAT3, LRPPRC, LRRIQ1, MAGEC1, MAGI1, MED13, MIGA1, MKNK1, MLYCD, MMP28, MOV10, MRPL38, MYBPH, MYH8, MYO1G, NEIL2, NFATC2IP, NINL, NOMO1, NOTCH1, NPC1L1, NSRP1, NUAK1, NUCLEOLIN, NUFIP2, OBSCN, OR2T7, OR4C13, PARP4, PARP9, PCNT, PCSK4, PDE4DIP, PIGC, PLEC, PLPP7, POM121C, POMT1, POTEC, POTEF, POTEI, POTEJ, POTEM, POU4F1, PRAMEF2, PRR5-ARHGAP8, PRSS57, PSD3, RAB40A, RALGAPA2, RALGDS, RBM20, RHOF, RNPEP, RYR2, RYR3, SAXO6, SCMH1, SGCA, SGCB, SGCG, SH3TC1, SHROOM3, SIDT2, SLC25A5, SLC5A11, SMAD9, SMARCA2, SMTN, SORCS2, SORD, SP140L, SPANXD, SPPL2C, SREBF1, SUN1, SUSD3, SYNE1, SYNE2, SYNE3, SYNM, TACC2, TAF1C, TCAP, TECPR1, TEPSIN, TFDP1, TFIP11, TGM6, TLE6, TMEM201, TMEM43, TNRC18, TPTE, TRAP1, TRIM32, TTN, TUBB8, UBAP2, UIMC1, USP25, USP34, USP6, UTP14A, VCP, WDR43, WFS1, XIRP1, YY1AP1, ZNF10, ZNF354A, ZNF614, ZNG1B
Column: mmc5.xlsx-all-Unnamed_16

Genes (227): ABTB1, ACOT2, ADAM28, ADAM32, ADAMTS14, ADAMTS7, ADSS2, AFAP1L2, AGRN, AHDC1, AHNAK, AHNAK2, AKAP6, AMY2A, ANAPC5, ANGEL1, ANK2, ANKAR, ANKRD36, ANKRD36C, ANP32B, APC2, ARHGEF38, ATP12A, ATP13A5, ATXN1, CARM1, CCDC142, CCDC157, CCDC175, CCDC9B, CCNL1, CDC42BPA, CDCA5, CELF1, CEP68, CHAMP1, CHTF8, CLASP2, CNP, CORO1B, CPD, CTAGE4, CTAGE6, DCAF5, DCAF8, DDIT4L, DIDO1, DNAH17, DNAJB12, DRP2, DST, DUSP3, EBPL, ERI2, ERMP1, EYA4, FAM171A1, FAM86B1, FBXL14, FBXO16, FGFR1OP2, FICD, FOXM1, FRG1, GAK, GAP43, GATD1, GATD3, GFRA1, GOLGA8J, GOLGA8Q, GOLGA8S, GOLGB1, GPAA1, GPN3, GRM1, GRWD1, GTF2H2C, HELB, HEXD, INTS1, IQGAP3, KCNJ12, KDM3B, KDM4A, KDM6B, KIF21A, KRT16, KRTAP5-7, L3MBTL2, LAMA5, LGI3, LGR6, LIMD1, LIME1, LIN54, LRPPRC, LRRIQ1, MAGEC1, MAGI1, MAP4, MCM3AP, MED13, MIGA1, MKNK1, MLST8, MLYCD, MMP28, MOV10, MRPL22, MRPL38, MTCL3, MTREX, MYBPH, MYH8, MYL5, MYO1G, NEIL2, NFATC2IP, NFKB1, NINL, NOMO1, NOTCH1, NPC1L1, NR1D1, NSRP1, NUAK1, NUCLEOLIN, NUFIP2, OAZ1, OBSCN, OR2T7, OR4C13, OR4C5, OR52B4, OR52N4, PAAF1, PARP15, PARP4, PARP9, PCNT, PCSK4, PDE4DIP, PDE7B, PIGC, PIP4K2A, PLA2G6, POM121C, POTEC, POTEF, POTEI, POTEJ, POTEM, POU4F1, PRAMEF2, PRKCE, PRR5-ARHGAP8, PRSS57, PSD3, RAB40A, RALGAPA2, RALGDS, RBM20, RCCD1, RHOF, RNF103-CHMP3, RNPEP, RRP1B, RYR3, S100A13, SAXO6, SAYSD1, SCMH1, SEPTIN8, SH3TC1, SHPK, SHROOM3, SIDT2, SLC18A3, SLC25A5, SLC4A7, SLC5A11, SMAD9, SMARCA2, SMTN, SORCS2, SORD, SP140L, SPANXD, SPPL2C, SREBF1, SUSD3, SYNE3, SYNM, TAB3, TACC2, TAF1C, TECPR1, TEPSIN, TFDP1, TFIP11, TGM6, TLE6, TNRC18, TPD52L3, TPRA1, TPTE, TRAP1, TUBB8, UBAP2, UBE2Q2, UCK1, UIMC1, USP25, USP34, USP6, UTP14A, WDR43, XIRP1, YY1AP1, ZFP62, ZNF10, ZNF354A, ZNF425, ZNF614, ZNG1B
Column: mmc1.xlsx-Family_Sequencing-Unnamed_1

Genes (220): ABTB1, ACOT2, ADAM28, ADAM32, ADAMTS14, ADAMTS7, ADSS2, AFAP1L2, AGRN, AHDC1, AHNAK, AHNAK2, AKAP6, AMY2A, ANAPC5, ANGEL1, ANK2, ANKAR, ANKRD36, ANKRD36C, ANP32B, APC2, ARHGEF38, ATP12A, ATP13A5, ATXN1, AZIN2, CARM1, CCDC142, CCDC157, CCDC175, CCDC9B, CCNL1, CDC42BPA, CDCA5, CELF1, CEP68, CHAMP1, CHTF8, CLASP2, CNP, CORO1B, CPD, CTAGE6, DCAF5, DDIT4L, DIDO1, DNAH17, DNAJB12, DRP2, DST, DUSP3, EBPL, ERI2, ERMP1, EYA4, FAM171A1, FAM86B1, FBXL14, FBXO16, FGFR1OP2, FICD, FOXM1, FRG1, GAK, GAP43, GATD1, GATD3, GFRA1, GOLGA8J, GOLGA8Q, GOLGA8S, GOLGB1, GPAA1, GPN3, GRM1, GRWD1, GTF2H2C, HELB, HEXD, INTS1, IQGAP3, KCNJ12, KDM3B, KDM4A, KDM6B, KIF21A, KRT16, KRTAP5-7, L3MBTL2, LAMA5, LGI3, LGR6, LIMD1, LIME1, LIN54, LRPPRC, LRRIQ1, MAGEC1, MAGI1, MAP4, MCM3AP, MED13, MIGA1, MKNK1, MLST8, MLYCD, MOV10, MRPL22, MRPL38, MTREX, MYBPH, MYH8, MYL5, MYO1G, NEIL2, NFATC2IP, NFKB1, NINL, NOMO1, NOTCH1, NPC1L1, NR1D1, NSRP1, NUAK1, NUCLEOLIN, NUFIP2, OAZ1, OBSCN, OR2T7, OR4C13, OR4C5, OR52B4, OR52N4, PAAF1, PARP15, PARP4, PARP9, PCNT, PCSK4, PDE4DIP, PDE7B, PIGC, PIP4K2A, PLA2G6, POTEC, POTEF, POTEG, POTEI, POTEJ, POU4F1, PRAMEF2, PRKCE, PRR5-ARHGAP8, PRSS57, PSD3, RAB40A, RALGAPA2, RALGDS, RBM20, RCCD1, RHOF, RNF103-CHMP3, RNPEP, RRP1B, RYR3, S100A13, SAXO6, SAYSD1, SCMH1, SEPTIN8, SH3TC1, SHROOM3, SIDT2, SLC18A3, SLC25A5, SLC4A7, SLC5A11, SMAD9, SMARCA2, SMTN, SORCS2, SORD, SP140L, SPANXD, SPPL2C, SREBF1, SUSD3, SYNE3, SYNM, TAB3, TACC2, TAF1C, TECPR1, TEPSIN, TFDP1, TFIP11, TGM6, TLE6, TNRC18, TPD52L3, TPRA1, TRAP1, UBAP2, UBE2Q2, UCK1, UIMC1, USP25, USP34, USP6, UTP14A, WDR43, XIRP1, YY1AP1, ZFP62, ZNF10, ZNF354A, ZNF425, ZNF614, ZNG1B
Column: mmc1.xlsx-Family_Sequencing-Unnamed_2

Genes (188): ABCC5, ABLIM3, ADM, AFF4, AK2, AK4, AKR1C2, AKR1C3, AMT, ANGPT2, ANKRD1, ANKRD36, ANXA3, ARHGAP44, ARPP21, ASTN2, ATP5IF1, ATPAF1, BEST3, BLCAP, BMPR1B, CABIN1, CALML4, CARNS1, CCL2, CD300LG, CHRNA1, CHRND, CHRNG, CHST5, CIZ1, CKAP2, CMSS1, COL4A3, CREBBP, CXCL10, DENND2C, DGCR6, DGCR8, DHRS7, DLK1, DNAH9, EFCAB13, ELP5, EMP2, ENC1, EPB41L1, EXOG, EXPH5, EYA4, F11R, FABP5, FAM219A, FAM53B, FAM78A, FGGY, GBP1, GDAP1, GDF9, GDNF, GPC1, GPR137C, GSDMB, HDAC4, HIGD1B, HOXC10, HYAL4, IDO1, IGF2, IGFN1, IL18BP, IL32, INS-IGF2, KAT6B, KCNB1, KCNQ5, KHSRP, KIAA1217, KIF9, KLF13, KLHL18, KMT2E, LGALS3, LHX4, LIMK2, LINGO4, LRP4, LRRC37A, LRRC37A2, LRRC37A3, LUC7L3, MAP3K13, MAP3K5, MAP3K7CL, MAPRE3, MCF2L2, MED12, MORN4, MPHOSPH6, MPZL2, MUC12, MYBPH, MYH14, MYO18A, NAIP, NCAM1, NDUFV2, NEDD9, NOS1, NOTCH4, NPIPA2, NPIPA5, NPIPA7, NPIPB12, NPIPB4, NPIPB5, NPIPB8, NQO1, NSF, NT5C3A, NTRK3, OAS2, OBSCN, OCIAD2, OSBPL7, P3H1, PABPC4, PCLO, PCNT, PCSK7, PLCE1, PNISR, PNN, PPM1H, PRR14L, RAB3IP, RALGAPA2, RAPGEF5, RIF1, RNF125, RNF214, RNPC3, ROBO4, RYR1, RYR3, SAA1, SAA2, SAA2-SAA4, SCN3B, SERPINE1, SLC25A51, SMAD9, SMG1, SPATA31D3, SPATA31D4, SPDYE12, SPDYE17, SRRM2, SRSF1, STMP1, SZT2, TACC2, TAOK1, TEP1, TMEM154, TMT1B, TNC, TNFSF10, TNNT2, TP53BP1, TRIM66, TSTD1, TTN, TYW5, UBN2, USF1, USP54, WNK2, YPEL2, ZNF200, ZNF358, ZNF493, ZNF514, ZNF692, ZNF785, ZNF813, ZNF814, ZNG1E
Column: mmc3.xlsx-down_best-gene

Genes (187): ABCC5, ABLIM3, ADM, AFF4, AK2, AK4, AKR1C2, AKR1C3, AMT, ANGPT2, ANKRD1, ANKRD36, ANXA3, ARHGAP44, ARPP21, ASTN2, ATP5IF1, ATPAF1, BEST3, BLCAP, BMPR1B, CABIN1, CALML4, CARNS1, CCL2, CD300LG, CHRNA1, CHRND, CHRNG, CHST5, CIZ1, CKAP2, CMSS1, COL4A3, CREBBP, CXCL10, DENND2C, DGCR6, DGCR8, DHRS7, DLK1, DNAH9, EFCAB13, ELP5, EMP2, ENC1, EPB41L1, EXOG, EXPH5, EYA4, F11R, FABP5, FAM219A, FAM53B, FAM78A, FGGY, GBP1, GDAP1, GDF9, GDNF, GPC1, GPR137C, GSDMB, HDAC4, HIGD1B, HOXC10, HYAL4, IDO1, IGF2, IGFN1, IL18BP, IL32, INS-IGF2, KAT6B, KCNB1, KCNQ5, KHSRP, KIAA1217, KIF9, KLF13, KLHL18, KMT2E, LGALS3, LHX4, LIMK2, LINGO4, LRP4, LRRC37A, LRRC37A2, LRRC37A3, LUC7L3, MAP3K13, MAP3K5, MAP3K7CL, MAPRE3, MCF2L2, MED12, MORN4, MPHOSPH6, MPZL2, MT-ATP8, MT-CO1, MT-CO2, MT-CO3, MT-CYB, MT-ND5, MT-ND6, MUC12, MYBPH, MYH14, MYO18A, NAIP, NCAM1, NDUFV2, NEDD9, NOS1, NOTCH4, NQO1, NSF, NT5C3A, NTRK3, OAS2, OBSCN, OCIAD2, OSBPL7, P3H1, PABPC4, PCLO, PCNT, PCSK7, PLCE1, PNISR, PNN, PPM1H, PRR14L, RAB3IP, RALGAPA2, RAPGEF5, RIF1, RNF125, RNF214, RNPC3, ROBO4, RYR1, RYR3, SAA1, SAA2, SAA2-SAA4, SCN3B, SERPINE1, SLC25A51, SMAD9, SMG1, SPATA31D4, SPDYE8, SRRM2, SRSF1, STMP1, SZT2, TACC2, TAOK1, TEP1, TMEM154, TMT1B, TNC, TNFSF10, TNNT2, TP53BP1, TRIM66, TSTD1, TTN, TYW5, UBN2, USF1, USP54, WNK2, YPEL2, ZNF200, ZNF358, ZNF493, ZNF514, ZNF692, ZNF785, ZNF813, ZNF814, ZNG1E, ZNG1F
Column: mmc3.xlsx-down_best-name

Genes (509): ABHD16A, ABLIM1, ACAT1, ACBD5, ACKR3, ACO1, ADAM9, ADAMTS5, ADCY3, ADD3, ADGRA2, ADIPOQ, ADSL, AHNAK2, AKR1B15, ALAS2, ALDH2, AMY1C, AMY2A, AMY2B, ANKRD2, ANKRD37, ANKRD46, ANXA1, AOX1, APBB2, APCDD1, APOBEC2, APPL1, AQP4, AQP7, ARCN1, ARHGEF39, ARIH2, ARL4D, ARL5A, ASAH1, ASB11, ASB15, ASB2, ASB5, ASB8, ATIC, ATL2, ATP2A1, ATP2A2, ATP6AP2, ATP6V0B, ATRAID, AXL, AZIN1, BCAP29, BCO2, BHMT2, BLTP1, C12orf75, C14orf132, C1QTNF3, C1R, C1RL, C1S, C5orf15, C6orf89, C7, CA14, CAB39L, CADM1, CALCOCO2, CALML6, CAMK2G, CAMTA1, CASP3, CASP7, CASQ1, CCDC107, CCDC141, CCDC3, CCDC69, CCDC80, CCN3, CCNG1, CD164, CD248, CD302, CD38, CD55, CD9, CD99, CDC123, CDC42EP2, CEP20, CFB, CFD, CFH, CFL2, CHGB, CHRDL1, CHST15, CILP, CLCC1, CLEC3B, CLU, CNKSR2, CNN3, CNP, COA7, COA8, COL1A1, COL1A2, COL3A1, COL5A1, COMMD10, COQ10B, CPQ, CPT1B, CPVL, CRIP1, CRISPLD2, CSTPP1, CTNNA1, CTSC, CTSK, CTSO, CYB5R1, CYBRD1, CYP21A2, CYP4B1, DBI, DBNL, DCAF12, DCAF8, DCN, DCUN1D2, DDR2, DDX47, DDX59, DECR2, DEMA1, DERL1, DERL2, DHCR24, DHRS7C, DIO2, DIS3L, DNAJA3, DNAJB5, DNASE2, DPP4, DTNA, DUSP1, EEF1D, EFEMP1, EFHD1, EIF1, EIF3F, EIF4A2, EIF4E2, EIF5A, EIF5AL1, ELOVL1, EML1, EMP3, ENO3, ERGIC2, EXOSC7, F10, FAM180B, FAM240C, FBLN1, FBLN2, FBN1, FBP2, FBXO7, FCGR2B, FECH, FEZ2, FGFR1, FGL2, FHL1, FHL2, FHL3, FILIP1L, FKBP5, FKBP9, FN1, FN3KRP, FNDC1, FOLR2, FOS, FRZB, FSD1L, FSD2, FSTL1, FTH1, G3BP1, G3BP2, GAS7, GATM, GFM1, GFPT2, GGPS1, GLIPR2, GLUL, GORASP2, GPAT3, GPC3, GPN1, GPNMB, GPSM2, GPX3, GPX4, GRB10, GSN, GTF2H3, GYG1, GYS1, HADH, HADHB, HBA1, HBA2, HBB, HBD, HBP1, HBS1L, HERC4, HIBCH, HIKESHI, HK2, HLA-C, HM13, HMGCS2, HP1BP3, HS3ST5, HSD17B4, HSD3B7, HSPA2, HSPA8, HSPD1, HTRA1, HTRA3, HUS1, HYCC1, IARS1, ICE2, IFNAR1, IGFBP6, IKBKB, IL12RB2, INMT, IVD, KALRN, KANSL2, KCNAB1, KIAA0232, KLHDC8B, KPNA2, L3MBTL2, LBP, LDB3, LDHA, LEPR, LGI1, LMAN2, LPAR1, LRRC17, LSM10, LSMEM1, LTAP1, LUM, LYPLAL1, LYST, LYVE1, MAOA, MAOB, MAPK6, MASP1, MATN2, MED21, MEDAG, MFAP4, MFAP5, MFGE8, MGP, MIA2, MKRN2, MLF1, MMP2, MRPS6, MRS2, MSRB3, MSS51, MTHFD1, MTHFD2, MTHFS, MXRA7, MYBPC1, MYH2, MYL2, MYL6B, MYLK4, MYOC, MYOM2, MYOT, MYOZ2, MYOZ3, NAP1L4, NCSTN, NDRG2, NEDD1, NET1, NHEJ1, NINJ2, NKIRAS2, NMRK1, NOL10, NREP, NT5C2, NT5E, NTRK2, NUBP1, OAT, OLFML1, OXCT1, P4HB, PAIP2B, PARM1, PBX3, PCDHGA1, PCDHGA10, PCDHGA11, PCDHGA2, PCDHGA3, PCDHGA8, PCDHGB1, PCDHGB2, PCDHGB6, PCDHGC4, PCOLCE2, PCYOX1, PDCD6, PDGFD, PDGFRL, PDHX, PDLIM3, PDLIM5, PDPN, PDXDC1, PEX19, PGAM2, PHGDH, PHKG1, PHTF2, PI16, PIGT, PLA2G2A, PLEKHB1, PLIN5, PLPBP, PLPP1, PLSCR4, PLTP, PMEPA1, PMP22, POTEE, POTEF, POTEJ, PPIC, PPP1R2, PPP2R3A, PPP3CB, PPP6R3, PPT1, PRELP, PRG4, PRKG1, PRKRA, PROCR, PSEN1, PSMD2, PSTPIP2, PTCD3, PTGES, PUF60, PVALB, RAB11FIP3, RARS1, RASL12, RBPJ, RCAN2, RCOR3, RERGL, RGS10, RNASE4, RND3, RNF13, RNF185, RNF34, RNF41, RPA1, RPL13, RPL21, RPP14, RPS3, RRM1, RRP12, RTN3, RTN4, RWDD4, S100A10, S100A4, SANBR, SAR1B, SATB1, SCARA5, SCN1B, SDC2, SELENON, SELENOW, SEMA3C, SERPINF1, SERPING1, SFRP4, SGCB, SH3KBP1, SLC11A2, SLC20A2, SLC25A30, SLC38A3, SLC40A1, SLC41A3, SLC47A1, SMCO1, SMTNL1, SMUG1, SNX13, SNX5, SPATA21, SPP1, SPRYD3, SSH1, ST3GAL1, ST3GAL3, STAT3, STIMATE, STIP1, STK16, SULF1, SVBP, SYPL1, TFRC, TGFBR3, THAP5, THBD, THBS3, THY1, TIMP2, TMBIM6, TMCC1, TMEM177, TMEM38A, TMEM38B, TMOD3, TNNT1, TNXB, TPM1, TPM2, TPM3, TPPP3, TRAM1, TRIM39, TSC22D3, TSPAN8, TTC38, TUBA1C, TUBA4A, TWF2, TWSG1, TYW3, UAP1, UBAC2, UBE2D3, UBE2F, UBE2T, UBXN2A, UGDH, UGT3A1, UMAD1, USP11, USP15, USP39, VCAN, VIT, VKORC1, VSIG4, WBP2, WDR41, WEE1, WLS, XPNPEP1, YIPF7, YME1L1, ZFAND6, ZNF32, ZNF337, ZNF410, ZNF691, ZNF76, ZSCAN32, ZSWIM7
Column: mmc3.xlsx-up_best-gene

Genes (509): ABHD16A, ABLIM1, ACAT1, ACBD5, ACKR3, ACO1, ADAM9, ADAMTS5, ADCY3, ADD3, ADGRA2, ADIPOQ, ADSL, AHNAK2, AKR1B15, ALAS2, ALDH2, AMY1C, AMY2A, AMY2B, ANKRD2, ANKRD37, ANKRD46, ANXA1, AOX1, APBB2, APCDD1, APOBEC2, APPL1, AQP4, AQP7, ARCN1, ARHGEF39, ARIH2, ARL4D, ARL5A, ASAH1, ASB11, ASB15, ASB2, ASB5, ASB8, ATIC, ATL2, ATP2A1, ATP2A2, ATP6AP2, ATP6V0B, ATRAID, AXL, AZIN1, BCAP29, BCO2, BHMT2, BLTP1, C12orf75, C14orf132, C1QTNF3, C1R, C1RL, C1S, C5orf15, C6orf89, C7, CA14, CAB39L, CADM1, CALCOCO2, CALML6, CAMK2G, CAMTA1, CASP3, CASP7, CASQ1, CCDC107, CCDC141, CCDC3, CCDC69, CCDC80, CCL14, CCL15, CCNG1, CD164, CD248, CD302, CD38, CD55, CD9, CD99, CDC123, CDC42EP2, CEP20, CFB, CFD, CFH, CFL2, CHGB, CHRDL1, CHST15, CILP, CLCC1, CLEC3B, CLU, CNKSR2, CNN3, CNP, COA7, COA8, COL1A1, COL1A2, COL3A1, COL5A1, COMMD10, COQ10B, CPQ, CPT1B, CPVL, CRIP1, CRISPLD2, CSTPP1, CTNNA1, CTSC, CTSK, CTSO, CYB5R1, CYBRD1, CYP21A2, CYP4B1, DBI, DBNL, DCAF12, DCAF8, DCN, DCUN1D2, DDR2, DDX47, DDX59, DECR2, DEMA1, DERL1, DERL2, DHCR24, DHRS7C, DIO2, DIS3L, DNAJA3, DNAJB5, DNASE2, DPP4, DTNA, DUSP1, EEF1D, EFEMP1, EFHD1, EIF1, EIF3F, EIF4A2, EIF4E2, EIF5A, EIF5AL1, ELOVL1, EML1, EMP3, ENO3, ERGIC2, EXOSC7, F10, FAM180B, FBLN1, FBLN2, FBN1, FBP2, FBXO7, FCGR2B, FECH, FEZ2, FGFR1, FGL2, FHL1, FHL2, FHL3, FILIP1L, FKBP5, FKBP9, FN1, FN3KRP, FNDC1, FOLR2, FOS, FRZB, FSD1L, FSD2, FSTL1, FTH1, G3BP1, G3BP2, GAS7, GATM, GFM1, GFPT2, GGPS1, GJA5, GLIPR2, GLUL, GORASP2, GPC3, GPN1, GPNMB, GPSM2, GPX3, GPX4, GRB10, GSN, GTF2H3, GYG1, GYS1, HADH, HADHB, HBA1, HBA2, HBB, HBD, HBP1, HBS1L, HERC4, HIBCH, HIKESHI, HK2, HLA-C, HM13, HMGCS2, HP1BP3, HS3ST5, HSD17B4, HSD3B7, HSPA2, HSPA8, HSPD1, HTRA1, HTRA3, HUS1, HYCC1, IARS1, ICE2, IFNAR1, IGFBP6, IKBKB, IL12RB2, INMT, IVD, KALRN, KANSL2, KCNAB1, KIAA0232, KLHDC8B, KPNA2, L3MBTL2, LBP, LDB3, LDHA, LEPR, LGI1, LMAN2, LPAR1, LRRC17, LSM10, LSMEM1, LTAP1, LUM, LYPLAL1, LYST, LYVE1, MAOA, MAOB, MAPK6, MASP1, MATN2, MED21, MEDAG, MFAP4, MFAP5, MFGE8, MGP, MIA2, MKRN2, MLF1, MMP2, MRPS6, MRS2, MSRB3, MSS51, MTHFD1, MTHFD2, MTHFS, MXRA7, MYBPC1, MYH2, MYL2, MYL6B, MYLK4, MYOC, MYOM2, MYOT, MYOZ2, MYOZ3, NAP1L4, NCSTN, NDRG2, NEDD1, NET1, NHEJ1, NINJ2, NKIRAS2, NMRK1, NOL10, NREP, NT5C2, NT5E, NTRK2, NUBP1, OAT, OLFML1, OXCT1, P4HB, PAIP2B, PARM1, PBX3, PCDHGA1, PCDHGA10, PCDHGA11, PCDHGA2, PCDHGA3, PCDHGA8, PCDHGB1, PCDHGB2, PCDHGB6, PCDHGC4, PCOLCE2, PCYOX1, PDCD6, PDGFD, PDGFRL, PDHX, PDLIM3, PDLIM5, PDPN, PDXDC1, PEX19, PGAM2, PHGDH, PHKG1, PHTF2, PI16, PIGT, PLA2G2A, PLEKHB1, PLIN5, PLPBP, PLPP1, PLSCR4, PLTP, PMEPA1, PMP22, POTEE, POTEF, POTEJ, PPIC, PPP1R2, PPP2R3A, PPP3CB, PPP6R3, PPT1, PRELP, PRG4, PRKG1, PRKRA, PROCR, PSEN1, PSMD2, PSTPIP2, PTCD3, PTGES, PUF60, PVALB, RAB11FIP3, RARS1, RASL12, RBPJ, RCAN2, RCC1L, RCOR3, RERGL, RGS10, RNASE4, RND3, RNF13, RNF185, RNF34, RNF41, RPA1, RPL13, RPL21, RPP14, RPS3, RRM1, RRP12, RTN3, RTN4, RWDD4, S100A10, S100A4, SANBR, SAR1B, SATB1, SCARA5, SCN1B, SDC2, SELENON, SELENOW, SEMA3C, SERPINF1, SERPING1, SFRP4, SGCB, SH3KBP1, SLC11A2, SLC20A2, SLC25A30, SLC38A3, SLC40A1, SLC41A3, SLC47A1, SMCO1, SMTNL1, SMUG1, SNX13, SNX5, SPATA21, SPP1, SPRYD3, SSH1, ST3GAL1, ST3GAL3, STAT3, STIMATE, STIP1, STK16, SULF1, SVBP, SYPL1, TFRC, TGFBR3, THAP5, THBD, THBS3, THY1, TIMP2, TMBIM6, TMCC1, TMEM177, TMEM38A, TMEM38B, TMOD3, TNNT1, TNXB, TPM1, TPM2, TPM3, TPPP3, TRAM1, TRIM39, TSC22D3, TSPAN8, TTC38, TUBA1C, TUBA4A, TWF2, TWSG1, TYW3, UAP1, UBAC2, UBE2D3, UBE2F, UBE2T, UBXN2A, UGDH, UGT3A1, USP11, USP15, USP39, VCAN, VIT, VKORC1, VSIG4, WBP2, WDR41, WEE1, WLS, XPNPEP1, YIPF7, YME1L1, ZFAND6, ZNF32, ZNF337, ZNF410, ZNF691, ZNF76, ZSCAN32, ZSWIM7
Column: mmc3.xlsx-up_best-name

Paper: PMC7000448 (part 1 of 3)
